Paper: PMC7089998
Gene lists read by software from the paper's tables and supplementary files (Rummagene). Names were converted to human gene symbols, whatever the organism studied; row order is not kept.

Column: 41598_2020_61826_MOESM6_ESM.xlsx-ALPPS-ALPPS_24_hr
Caption: Supp Table S5
Genes (162): ABL1, ACOX1, ADCYAP1, AGA, AGT, AIF1, ANGPT2, APOE, APP, ATF6, ATP7B, BMP4, BNIP3L, BRD4, CARM1, CAT, CCL5, CCN1, CCND1, CCNK, CD24, CD38, CD40LG, CDK2, CDKN1A, CDKN2A, CREB1, CSF1R, CSF2, CTNNB1, CYP1A1, CYP1A2, CYP1B1, DDX5, DYRK1A, E2F1, E2F2, E2F3, E2F6, EGF, EIF4E, EIF4G1, EP400, ERBB2, ERBB3, ESR1, ETS1, ETS2, F2, FGF2, FGFR1, FOXM1, FOXO1, GRP, HCAR2, HDAC1, HDAC2, HGF, HIF1A, HNF4A, HRAS, ID3, IFI16, IGF1, IGF2, IL10RA, IL17A, IL1A, IL1B, IL2, IL5, IL6, INS, ITGAV, JAK2, JUN, KDM5B, KITLG, KLF5, KLF6, KMT2D, KRAS, LATS2, LCAT, LCN2, LIF, LIN28A, LRAT, MAP3K1, MBD2, MED1, MEF2D, MET, MITF, MTOR, MTPN, MXI1, MYBL2, MYC, NCF1, NFKBIA, NFYA, NLRP3, NQO1, NR3C1, NR4A1, NRG1, NTRK2, NUPR1, PAX6, PPARGC1A, PPARGC1B, PRKCE, PRL, PTEN, PTGER2, PTGS2, RABL6, RAF1, RARA, RB1, RBL1, RBL2, RELB, RETNLB, S100A6, S100A8, S100A9, SELPLG, SMAD1, SMAD7, SMARCB1, SMARCE1, SMOC2, SOCS1, SP1, SPARC, SPP1, SRC, SRF, STAT1, STING1, STK3, STUB1, TAL1, TBX2, TCF3, TFDP1, TGFB1, TICAM1, TLR4, TLX1, TNF, TNFSF11, TOB1, TP53, TRAF2, TSC2, UCP1, UXT, WNT1, XIAP

Column: 41598_2020_61826_MOESM6_ESM.xlsx-ALPPS-ALPPS_96_hr
Caption: Supp Table S5
Genes (105): ABCB4, ACOX1, ALDH1A2, APOE, APP, ARHGAP21, ARHGDIG, ATP7B, BMP2, BMP4, BNIP3L, CCND1, CCNK, CD2, CD24, CD38, CD40LG, CD44, CDKN1A, CDKN2A, CSF2, CXCL12, DICER1, DNMT3B, E2F1, E2F2, E2F3, EGF, EIF2AK2, EIF4E, EP400, ERBB2, ERG, ESR1, F2, FGF19, FGF2, FGF21, FMO3, FOXA1, FOXM1, FOXO1, GLI1, HGF, HNF4A, HSF1, HTT, IFNA2, IFNG, IL1A, IL1B, IL4, IL5, IL6, INHBA, IPMK, IRF1, IRF7, KDM5B, KITLG, KMT2D, MAPK14, MET, MITF, MKNK1, MLXIPL, MTPN, MYCN, NTRK2, NUPR1, PIAS1, PPARGC1A, PRL, PRMT5, PTGER2, RABL6, RAF1, RARA, RBL1, RBL2, RETNLB, S100A6, SELPLG, SMAD3, SMAD4, SMARCA4, SMOC2, SOAT1, SOX4, SP1, SPP1, SREBF1, SRF, STAT1, TBX2, TCF3, TGFB1, TICAM1, TLR4, TNFSF11, TRIM24, TSC2, UXT, WNT1, WNT3A

Column: 41598_2020_61826_MOESM6_ESM.xlsx-PVL-PVL_24_hr
Caption: Supp Table S5
Genes (175): ABL1, ACKR2, AGA, AGT, AIF1, ANGPT2, APP, ATF6, ATM, ATP7B, BNIP3L, BRD4, CBX5, CCN1, CCND1, CCNK, CD24, CD40LG, CDKN1A, CDKN2A, CHUK, COL18A1, CREB1, CSF1, CSF1R, CSF2, CTNNB1, DNASE2, DOCK8, DYRK1A, E2F1, E2F2, E2F3, E2F6, EGF, EGFR, EHF, EIF2AK2, EIF4E, EIF4G1, EP400, ERBB2, ESR1, F2, FGFR1, FOXM1, FOXO1, FZD9, GRP, HCAR2, HDAC1, HDAC2, HGF, HIF1A, HNF4A, HRAS, ID3, IFI16, IFIH1, IFNA2, IFNA4, IFNAR1, IFNB1, IFNE, IFNG, IFNK, IFNL1, IFNL4, IGF1, IL10RA, IL1B, IL2, IL21, IL22, IL27, IL5, IL6, IRF1, IRF3, IRF4, IRF5, IRF7, JAK2, JUN, KDM5B, KLF5, KLF6, KMT2D, LATS2, LCN2, LIN28A, LRAT, MAP2K1, MAP3K1, MAVS, MBD2, MED1, MEF2D, MET, MITF, MKNK1, MSC, MTOR, MTPN, MXI1, MYBL2, MYC, NCOA2, NCOA3, NFKBIA, NFYA, NLRP3, NR4A1, NRG1, NTRK2, NUPR1, PAF1, PAX6, PLAU, PRKCE, PRL, PTEN, PTGER2, PTGER4, PTGS2, RABL6, RAF1, RARA, RB1, RBL1, RBL2, REL, RELA, RELB, RIGI, RXRA, S100A6, SAMSN1, SASH1, SELP, SELPLG, SMAD3, SMARCB1, SMOC2, SOCS1, SP1, SPARC, SPP1, SRC, STAT1, STING1, TAL1, TBX2, TCF3, TFDP1, THRB, TICAM1, TLR3, TLR4, TLR7, TLR9, TLX1, TNF, TNFSF11, TNK1, TOB1, TP53, TRAF2, TRIM24, TSC2, USP18, UXT, XIAP, YAP1, ZAP70

Column: 41598_2020_61826_MOESM6_ESM.xlsx-PVL-PVL_96_hr
Caption: Supp Table S5
Genes (30): ACOX1, ATF4, CD38, CSF2, DNMT3B, EGF, F2, FGF2, FOXO1, IFNA2, IFNG, IL4, IL5, INHBA, JUN, KDM5B, MKNK1, MYCN, MYOD1, PDLIM2, POU5F1, RABL6, RETNLB, SMAD3, SMARCA4, SP1, STAT4, TGFB1, TRIM24, XBP1

Column: 41598_2020_61826_MOESM6_ESM.xlsx-PH-PH_24_hr
Caption: Supp Table S5
Genes (135): ABL1, ACOX1, ADCYAP1, AGA, AIF1, ANGPT2, ATF6, ATP7B, BNIP3L, BRD4, CCND1, CCNK, CD24, CDKN1A, CDKN2A, CEBPD, CIITA, CREB1, CSF1R, CSF2, CTNNB1, CYP1A1, CYP1B1, DYRK1A, E2F1, E2F2, E2F3, E2F6, EGF, EIF4E, EIF4G1, EP400, ERBB2, ERG, ESR1, F2, FGF21, FOXM1, FOXP3, FST, GLI1, GRP, HCAR2, HDAC1, HDAC2, HGF, HNF1A, HNF4A, HRAS, IFNG, IGF1, IL17A, IL1A, IL22, IL6, INHA, INS, IPMK, KDM5B, KLF5, KLF6, KMT2D, KRAS, LATS2, LCN2, LIN28A, LRAT, MAP3K1, MED1, MED13, MEF2D, MET, MITF, MLXIPL, MTOR, MTPN, MXI1, MYBL2, MYC, NFATC2, NFIX, NFYA, NLRP3, NQO1, NR3C1, NR4A1, NTRK2, NUPR1, PARP9, PAX6, PDLIM2, PIM1, PLAU, POR, PPARG, PPARGC1A, PPARGC1B, PRKCE, PTGER2, RABL6, RAD21, RAF1, RARA, RB1, RBL1, RBL2, RBM5, RETNLB, RNF31, S100A6, S100A8, S100A9, SCAP, SMAD1, SMAD7, SMARCB1, SMOC2, SPARC, SREBF1, SREBF2, STUB1, TAL1, TBX2, TCF3, TFDP1, TGFB1, THRB, TLX1, TNF, TOB1, TP53, TP63, USF1, UXT, XIAP

Column: 41598_2020_61826_MOESM6_ESM.xlsx-PH-PH_96_hr
Caption: Supp Table S5
Genes (129): AGER, AGT, ALDH1A2, APOE, APP, ARHGAP21, ARHGDIG, ARNT2, BMP2, CAMP, CBX5, CCL5, CD38, CD40LG, CEBPA, CEBPB, CHD4, CHUK, CREB1, CRH, CSF1, CSF2, CSF3, CTNNB1, CXCL12, CYP1B1, CYP2E1, DNMT3B, EDNRA, EGF, EGR1, EIF4E, EP300, ETS1, ETS2, F2, FGF2, FOXO1, GH1, GLI1, HGF, HIF1A, IFNA2, IFNG, IGF1, IKBKB, IKBKG, IL10RA, IL12B, IL15, IL17A, IL17RA, IL18, IL1A, IL1B, IL1RN, IL2, IL23A, IL27, IL4, IL5, IL6, IL6R, IL6ST, INHBA, INSIG1, IRF7, JUNB, KLF4, LIF, MAP3K14, MAP3K8, MAPK14, MET, MIF, MITF, MKNK1, MTPN, MYD88, NFKBIA, NGF, NOD2, NOS2, NPC1, NRG1, OSM, PLAU, POMC, PRKCD, PRL, PTGER4, PTPRJ, RELA, RETNLB, RUNX2, SAMSN1, SELPLG, SIM1, SMAD3, SMARCA4, SOAT1, SOCS1, SP1, SPI1, STAT1, STAT3, STAT4, STING1, TBK1, TCF3, TET2, TGFA, TGFB1, TGFB2, TGM2, TICAM1, TLR3, TLR4, TLR7, TNF, TNFSF11, TNFSF12, TP53, TRIM24, TSC2, TWIST1, VEGFA, WNT3A, ZBTB20

Column: 41598_2020_61826_MOESM6_ESM.xlsx-Common_to_all-at_24hr
Caption: Supp Table S5
Genes (85): ABL1, AGA, AIF1, ANGPT2, ATF6, ATP7B, BNIP3L, BRD4, CCND1, CCNK, CD24, CDKN1A, CDKN2A, CREB1, CSF1R, CSF2, CTNNB1, DYRK1A, E2F1, E2F2, E2F3, E2F6, EGF, EIF4E, EIF4G1, EP400, ERBB2, ESR1, F2, FOXM1, GRP, HCAR2, HDAC1, HDAC2, HGF, HNF4A, HRAS, IGF1, IL6, KDM5B, KLF5, KLF6, KMT2D, LATS2, LCN2, LIN28A, LRAT, MAP3K1, MED1, MEF2D, MET, MITF, MTOR, MTPN, MXI1, MYBL2, MYC, NFYA, NLRP3, NR4A1, NTRK2, NUPR1, PAX6, PRKCE, PTGER2, RABL6, RAF1, RARA, RB1, RBL1, RBL2, S100A6, SMARCB1, SMOC2, SPARC, TAL1, TBX2, TCF3, TFDP1, TLX1, TNF, TOB1, TP53, UXT, XIAP

Column: 41598_2020_61826_MOESM6_ESM.xlsx-Common_to_all-at_96hr
Caption: Supp Table S5
Genes (19): CD38, CSF2, DNMT3B, EGF, F2, FGF2, FOXO1, IFNA2, IFNG, IL4, IL5, INHBA, MKNK1, RETNLB, SMAD3, SMARCA4, SP1, TGFB1, TRIM24

Column: 41598_2020_61826_MOESM6_ESM.xlsx-Specific_to_ALPPS-at_24hr
Caption: Supp Table S5
Genes (25): APOE, BMP4, CARM1, CAT, CCL5, CD38, CDK2, CYP1A2, DDX5, ERBB3, ETS1, ETS2, FGF2, IGF2, IL1A, ITGAV, KITLG, LCAT, LIF, NCF1, SMARCE1, SRF, STK3, UCP1, WNT1

Column: 41598_2020_61826_MOESM6_ESM.xlsx-Specific_to_ALPPS-at_96hr
Caption: Supp Table S5
Genes (53): ABCB4, ATP7B, BMP4, BNIP3L, CCND1, CCNK, CD2, CD24, CD44, CDKN1A, CDKN2A, DICER1, E2F1, E2F2, E2F3, EIF2AK2, EP400, ERBB2, ERG, ESR1, FGF19, FGF21, FMO3, FOXA1, FOXM1, HNF4A, HSF1, HTT, IPMK, IRF1, KITLG, KMT2D, MLXIPL, NTRK2, NUPR1, PIAS1, PPARGC1A, PRMT5, PTGER2, RAF1, RARA, RBL1, RBL2, S100A6, SMAD4, SMOC2, SOX4, SPP1, SREBF1, SRF, TBX2, UXT, WNT1

Column: 41598_2020_61826_MOESM6_ESM.xlsx-Specific_to_PH-at_24hr
Caption: Supp Table S5
Genes (27): CEBPD, CIITA, ERG, FGF21, FOXP3, FST, GLI1, HNF1A, INHA, IPMK, MED13, MLXIPL, NFATC2, NFIX, PARP9, PDLIM2, PIM1, POR, PPARG, RAD21, RBM5, RNF31, SCAP, SREBF1, SREBF2, TP63, USF1

Column: 41598_2020_61826_MOESM6_ESM.xlsx-Specific_to_PH-at_96hr
Caption: Supp Table S5
Genes (81): AGER, AGT, ARNT2, CAMP, CBX5, CCL5, CEBPA, CEBPB, CHD4, CHUK, CREB1, CRH, CSF1, CSF3, CTNNB1, CYP1B1, CYP2E1, EDNRA, EGR1, EP300, ETS1, ETS2, GH1, HIF1A, IGF1, IKBKB, IKBKG, IL10RA, IL12B, IL15, IL17A, IL17RA, IL18, IL1A, IL1RN, IL2, IL23A, IL27, IL6R, IL6ST, INSIG1, JUNB, KLF4, LIF, MAP3K14, MAP3K8, MIF, MYD88, NFKBIA, NGF, NOD2, NOS2, NPC1, NRG1, OSM, PLAU, POMC, PRKCD, PTGER4, PTPRJ, RELA, RUNX2, SAMSN1, SIM1, SOCS1, SPI1, STAT3, STING1, TBK1, TET2, TGFA, TGFB2, TGM2, TLR3, TLR7, TNF, TNFSF12, TP53, TWIST1, VEGFA, ZBTB20

Column: 41598_2020_61826_MOESM6_ESM.xlsx-Specific_to_PVL-at_24hr
Caption: Supp Table S5
Genes (52): ACKR2, ATM, CBX5, CHUK, COL18A1, CSF1, DNASE2, DOCK8, EGFR, EHF, EIF2AK2, FZD9, IFIH1, IFNA2, IFNA4, IFNAR1, IFNB1, IFNE, IFNK, IFNL1, IFNL4, IL21, IL27, IRF1, IRF3, IRF4, IRF5, IRF7, MAP2K1, MAVS, MKNK1, MSC, NCOA2, NCOA3, PAF1, PTGER4, REL, RELA, RIGI, RXRA, SAMSN1, SASH1, SELP, SMAD3, TLR3, TLR7, TLR9, TNK1, TRIM24, USP18, YAP1, ZAP70

Column: 41598_2020_61826_MOESM6_ESM.xlsx-Specific_to_PVL-at_96hr
Caption: Supp Table S5
Genes (6): ATF4, JUN, MYOD1, PDLIM2, POU5F1, XBP1

Column: 41598_2020_61826_MOESM6_ESM.xlsx-ALPPS_PH_excl_PVL-at_24hr
Caption: Supp Table S5
Genes (19): ACOX1, ADCYAP1, CYP1A1, CYP1B1, IL17A, IL1A, INS, KRAS, NQO1, NR3C1, PPARGC1A, PPARGC1B, RETNLB, S100A8, S100A9, SMAD1, SMAD7, STUB1, TGFB1

Column: 41598_2020_61826_MOESM6_ESM.xlsx-ALPPS_PH_excl_PVL-at_96hr
Caption: Supp Table S5
Genes (29): ALDH1A2, APOE, APP, ARHGAP21, ARHGDIG, BMP2, CD40LG, CXCL12, EIF4E, GLI1, HGF, IL1A, IL1B, IL6, IRF7, MAPK14, MET, MITF, MTPN, PRL, SELPLG, SOAT1, STAT1, TCF3, TICAM1, TLR4, TNFSF11, TSC2, WNT3A

Column: 41598_2020_61826_MOESM6_ESM.xlsx-Common_to_24hr_and_96hr-Unnamed_0
Caption: Supp Table S5
Genes (110): ACOX1, AGT, APOE, APP, ATP7B, BMP4, BNIP3L, CBX5, CCL5, CCND1, CCNK, CD24, CD38, CD40LG, CDKN1A, CDKN2A, CHUK, CREB1, CSF1, CSF2, CTNNB1, CYP1B1, E2F1, E2F2, E2F3, EGF, EIF2AK2, EIF4E, EP400, ERBB2, ERG, ESR1, ETS1, ETS2, F2, FGF2, FGF21, FOXM1, FOXO1, GLI1, HGF, HIF1A, HNF4A, IFNA2, IFNG, IGF1, IL10RA, IL17A, IL1A, IL1B, IL2, IL27, IL5, IL6, IPMK, IRF1, IRF7, JUN, KDM5B, KITLG, KMT2D, LIF, MET, MITF, MKNK1, MLXIPL, MTPN, NFKBIA, NRG1, NTRK2, NUPR1, PDLIM2, PLAU, PPARGC1A, PRL, PTGER2, PTGER4, RABL6, RAF1, RARA, RBL1, RBL2, RELA, RETNLB, S100A6, SAMSN1, SELPLG, SMAD3, SMOC2, SOCS1, SP1, SPP1, SREBF1, SRF, STAT1, STING1, TBX2, TCF3, TGFB1, TICAM1, TLR3, TLR4, TLR7, TNF, TNFSF11, TP53, TRIM24, TSC2, UXT, WNT1

Column: 41598_2020_61826_MOESM6_ESM.xlsx-Union_to_24hr_and_96hr-Unnamed_0
Caption: Supp Table S5
Genes (327): ABCB4, ABL1, ACKR2, ACOX1, ADCYAP1, AGA, AGER, AGT, AIF1, ALDH1A2, ANGPT2, APOE, APP, ARHGAP21, ARHGDIG, ARNT2, ATF4, ATF6, ATM, ATP7B, BMP2, BMP4, BNIP3L, BRD4, CAMP, CARM1, CAT, CBX5, CCL5, CCN1, CCND1, CCNK, CD2, CD24, CD38, CD40LG, CD44, CDK2, CDKN1A, CDKN2A, CEBPA, CEBPB, CEBPD, CHD4, CHUK, CIITA, COL18A1, CREB1, CRH, CSF1, CSF1R, CSF2, CSF3, CTNNB1, CXCL12, CYP1A1, CYP1A2, CYP1B1, CYP2E1, DDX5, DICER1, DNASE2, DNMT3B, DOCK8, DYRK1A, E2F1, E2F2, E2F3, E2F6, EDNRA, EGF, EGFR, EGR1, EHF, EIF2AK2, EIF4E, EIF4G1, EP300, EP400, ERBB2, ERBB3, ERG, ESR1, ETS1, ETS2, F2, FGF19, FGF2, FGF21, FGFR1, FMO3, FOXA1, FOXM1, FOXO1, FOXP3, FST, FZD9, GH1, GLI1, GRP, HCAR2, HDAC1, HDAC2, HGF, HIF1A, HNF1A, HNF4A, HRAS, HSF1, HTT, ID3, IFI16, IFIH1, IFNA2, IFNA4, IFNAR1, IFNB1, IFNE, IFNG, IFNK, IFNL1, IFNL4, IGF1, IGF2, IKBKB, IKBKG, IL10RA, IL12B, IL15, IL17A, IL17RA, IL18, IL1A, IL1B, IL1RN, IL2, IL21, IL22, IL23A, IL27, IL4, IL5, IL6, IL6R, IL6ST, INHA, INHBA, INS, INSIG1, IPMK, IRF1, IRF3, IRF4, IRF5, IRF7, ITGAV, JAK2, JUN, JUNB, KDM5B, KITLG, KLF4, KLF5, KLF6, KMT2D, KRAS, LATS2, LCAT, LCN2, LIF, LIN28A, LRAT, MAP2K1, MAP3K1, MAP3K14, MAP3K8, MAPK14, MAVS, MBD2, MED1, MED13, MEF2D, MET, MIF, MITF, MKNK1, MLXIPL, MSC, MTOR, MTPN, MXI1, MYBL2, MYC, MYCN, MYD88, MYOD1, NCF1, NCOA2, NCOA3, NFATC2, NFIX, NFKBIA, NFYA, NGF, NLRP3, NOD2, NOS2, NPC1, NQO1, NR3C1, NR4A1, NRG1, NTRK2, NUPR1, OSM, PAF1, PARP9, PAX6, PDLIM2, PIAS1, PIM1, PLAU, POMC, POR, POU5F1, PPARG, PPARGC1A, PPARGC1B, PRKCD, PRKCE, PRL, PRMT5, PTEN, PTGER2, PTGER4, PTGS2, PTPRJ, RABL6, RAD21, RAF1, RARA, RB1, RBL1, RBL2, RBM5, REL, RELA, RELB, RETNLB, RIGI, RNF31, RUNX2, RXRA, S100A6, S100A8, S100A9, SAMSN1, SASH1, SCAP, SELP, SELPLG, SIM1, SMAD1, SMAD3, SMAD4, SMAD7, SMARCA4, SMARCB1, SMARCE1, SMOC2, SOAT1, SOCS1, SOX4, SP1, SPARC, SPI1, SPP1, SRC, SREBF1, SREBF2, SRF, STAT1, STAT3, STAT4, STING1, STK3, STUB1, TAL1, TBK1, TBX2, TCF3, TET2, TFDP1, TGFA, TGFB1, TGFB2, TGM2, THRB, TICAM1, TLR3, TLR4, TLR7, TLR9, TLX1, TNF, TNFSF11, TNFSF12, TNK1, TOB1, TP53, TP63, TRAF2, TRIM24, TSC2, TWIST1, UCP1, USF1, USP18, UXT, VEGFA, WNT1, WNT3A, XBP1, XIAP, YAP1, ZAP70, ZBTB20
